Source: Rummagene, which extracts columns of genes from supplementary tables. Genes are given as human symbols even where the study used another organism, and not in the table's order.

Genes (5): CXCL10 IFNG IRF1 JAK2 STAT1
Column: 11523_2020_Article_728.nxml--Correlate
Caption: TCGA Provisional, and Skin Cutaneous Melanoma (SKCM; TCGA Provisional) with matching clinical patients’ data (v2.2.**1**)  Ranking of the top PD-L1-mRNA correlates with members related to the IFN-γ pathway in tissues from SKCM, ccRCC, and pRCCr valueSTAT1IFNGIRF1CXCL10JAK2

Genes (87): ARG1 B2M CAMK2A CAMK2B CAMK2D CAMK2G CD44 CDC37 CIITA FCGR1A GBP1 GBP2 HCK HFE HLA-DPA1 HLA-DPB1 HLA-DQA1 HLA-DQA2 HLA-DQB1 HLA-DQB2 HLA-DRA HLA-DRB1 HLA-DRB3 HLA-DRB4 HLA-DRB5 HLA-E HLA-F HLA-G HPX HSP90AB1 ICAM1 IFI30 IFNG IFNGR1 IFNGR2 IRF1 IRF2 IRF3 IRF4 IRF5 IRF6 IRF7 IRF8 IRF9 IRGM JAK1 JAK2 MED1 MID1 MT2A NCAM1 NLRC5 NMI NR1H2 NR1H3 OAS1 OAS2 OAS3 OASL OTOP1 PARP14 PARP9 PIAS1 PML PPARG PRKCD PTAFR PTPN2 SOCS1 SOCS3 SP100 STAT1 SUMO1 TP53 TRIM21 TRIM22 TRIM25 TRIM26 TRIM31 TRIM34 TRIM38 TRIM5 TRIM62 TRIM68 TRIM8 TXK VCAM1
Column: 11523_2020_728_MOESM1_ESM.xlsx-Table_S5-geneset-ifng-m14004_Molecular_Signatures_Database_MSigDB_v7_1_GO_INTERFERON_GAMMA_MEDIATED_SIGNALING_PATHWAY
Caption: Supplementary file1 (XLSX 3654 kb)

Paper: PMC7283197
